Paper: PMC5819390
Source: Rummagene, which extracts columns of genes from supplementary tables. Genes are given as human symbols even where the study used another organism, and not in the table's order.

Column: pnas.1710329115.sd02.xlsx-B3-B1-Gene
Genes (14): ATR EGR1 EIF4EBP1 HIF1AN HMOX1 LAX1 LGALS3 MET MMP9 PGF PLAU SERPINE1 SLC16A3 VEGFA
